Paper: PMC1414111
Gene lists read by software from the paper's tables and supplementary files (Rummagene). Names were converted to human gene symbols, whatever the organism studied; row order is not kept.

Column: gb-2005-6-13-r112.nxml--Sample
Caption: Since all but one surgery patient were diagnosed with epilepsy (Table **1**)  Sample informationHA1HA3HA4HA5HR1HR2HR3HR4HR5HR6CA1CA2CA3CA5CA6CA7CR1CR2CR3CR4CR5CR6
Genes (12): CA1 CA2 CA3 CA5A CA6 CA7 CR1 CR2 GADD45G KRT31 KRT34 KRT35
